Paper: PMC10933633
Source: Rummagene, which extracts columns of genes from supplementary tables. Genes are given as human symbols even where the study used another organism, and not in the table's order.

Column: ADVS-11-2305563.nxml-Table_1-Gene
Genes (9): GPX4 AIFM2 ACTB VDR FTH1 NFE2L2 TFRC SLC7A11 HMOX1
